Source: Rummagene, which extracts columns of genes from supplementary tables. Genes are given as human symbols even where the study used another organism, and not in the table's order.

Genes (128): SSBP3 RAB44 PGLYRP2 COL4A4 MINK1 MAPRE1 COL8A1 FBN1 RPL3L LTBP1 H2BC17 COL9A2 TPD52L2 TTR CTTN SLC2A3 COL2A1 EMID1 COL22A1 COL4A5 COL26A1 ALB CAVIN2 DMBT1 COL1A1 KNG1 PECAM1 FGA AHSG COL27A1 MPDZ PUM1 COL1A2 TUBB CHGA TAGLN2 RBM41 C3 CLU SERPINA3 FYB1 F5 HPX COL4A1 SYN1 COL5A3 ECRG4 SERPINF2 ZNF831 SDC1 BGLAP RNASE2 FGB PSMD8 COL16A1 AMBP IGF2 CAP1 APOL1 COL11A1 EMD ZYX APOA4 HP FHOD1 ZNF282 CALD1 NRGN SPP1 SERPINA1 SCG2 ITGB1 COL9A1 COL3A1 KRT10 PDLIM1 IRF1 COL5A2 NRG2 MMP2 MAGEA2 C1QL4 RBPMS2 MEX3D RAPGEFL1 VOPP1 ZFPM1 TMBIM6 TMSB4X COL7A1 TUBA1B SERPIND1 TLN1 INS LASP1 SAA1 TELO2 COL10A1 SFRP4 TUBA4A APOA1 COL24A1 CD99 PIGR C11orf96 CDSN MMRN1 H2BC12 KHSRP SMARCA2 OLA1 F9 COL5A1 SEPTIN2 PRH1 TUBB1 VTN BIN2 WDR44 PRB1 FOXL3 COL18A1 C4A SRGN ITGA7 PLG HAMP COL4A3
Column: PMIC-25-e202400114-s001.docx-0-Symbol

Paper: PMC12205278
